Source: Rummagene, which extracts columns of genes from supplementary tables. Genes are given as human symbols even where the study used another organism, and not in the table's order.

Genes (12): APTX, AQP7, B4GALT1, DCAF12, DIP2C, ENHO, GALT, PCNA, RASSF2, TMEM132B, UBAP2, WDR37
Column: fgene-12-657375.nxml--Gene_symbol
Caption: wound healing, skin lesions, bone growth and mineralization, adipose tissue, and keratin summarized in **Table 5**  Candidate genes in linkage disequilibrium blocks defined by suggestive SNPs from the generalized linear mixed model and chunk-based association testing for sole ulcers (SU), white line disease (WLD), sole ulcers and/or white line disease (SU + WLD), and noninfectious claw lesions (NICL) and the tissues in which they were expressedDCAF12APTXAQP7B4GALT1ENHOGALTGULOTMEM132BUBAP2DIP2CPCNARASSF2WDR37

Paper: PMC8194352
